Paper: PMC8323341 (part 2 of 2)
Source: Rummagene, which extracts columns of genes from supplementary tables. Genes are given as human symbols even where the study used another organism, and not in the table's order.

Column: Table_3.xlsx-Male_1_SP_Sample_1-Gene_Name
Caption: Individual lists of proteins identified in each of the seminal plasma samples analyzed in bottlenose dolphin (Tursiops truncatus)  Click here for additional data file
Genes (360): A2M, A4GALT, ACE, ACOT7, ACP1, ACP5, ACR, ACSBG2, ACTC1, ACTG1, ACTN4, ADAM10, ADAM2, ADAM28, ADAM32, AGT, AHCY, AK1, AK2, AKAP3, AKR1B1, ALB, ALDOC, ALPL, ANG, ANPEP, ANXA11, ANXA2, APOA1, APOD, ARF1, ARF4, ARL1, ARL6IP1, ASAH1, ATL3, ATP1A1, ATP2A2, ATP6V1B2, AUP1, BCAP29, BRI3BP, BSG, BTD, C2, C3, C4A, C4BPA, C6, C6orf58, CA2, CALM1, CALR, CAND1, CANX, CAP1, CAPN1, CAPN5, CCDC126, CCPG1, CCT2, CCT3, CCT4, CCT5, CCT6A, CCT7, CCT8, CD14, CD44, CD59, CD9, CDC34, CDC42, CFAP36, CFB, CHID1, CLGN, CLTC, CLU, CMPK1, CNDP2, CNTN1, COG3, COL18A1, COPA, COPG1, COPG2, CP, CPD, CPPED1, CREG1, CST11, CST3, CTSB, CTSH, CTSL, CTSS, CUL3, CUTA, CYB5B, CYB5R3, CYP11A1, DBI, DCPH1, DDHD1, DDOST, DEFB128, DEFB130A, DEFB136, DIABLO, DMBT1, DNAJA2, DNAJB11, DNASE1L1, DSTN, EEF1A1, EEF1G, EEF2, EHD1, ENO1, ENTPD5, ERO1B, ERP29, ERP44, ESD, F5, FAAH, FABP3, FAM114A2, FAM3C, FCGBP, FETUB, FGFBP1, FOLR3, FUCA1, GAA, GALNT6, GANAB, GAPDH, GC, GDI2, GGH, GLB1, GLG1, GLOD4, GLT8D1, GLUL, GM2A, GNA11, GNB1, GNS, GOT1, GP2, GPD1L, GPI, GSN, GSTM3, H2AC25, H3C1, HEXA, HEXB, HK1, HLA-A, HLA-B, HMOX2, HPX, HSD17B12, HSP90AA1, HSP90B1, HSPA2, HSPA4L, HSPA5, HSPA8, HTRA1, HYAL2, HYOU1, IGFBP7, IMPA1, INTU, IPO4, IPO5, IPO7, JCHAIN, KLK6, KNG1, KPNB1, KRT13, KRT18, KRT5, LAMB2, LAMP1, LCN2, LDAH, LDHA, LDHB, LGALS3BP, LHPP, LIPI, LPCAT4, LRG1, LRRC9, LTBP2, LTF, LYPD4, LYZ, MAN2C1, MANBA, MANF, MAP1LC3B, MDH1, MELTF, MFGE8, MME, MMP7, MPI, MSN, MSTN, MUC19, MYADM, NAP1L4, NBR1, NLRC3, NME2, NPC2, NPEPPS, NT5DC1, NT5E, OLFM4, P4HB, PAFAH1B2, PAM, PARK7, PCMT1, PDCD6IP, PDIA3, PDIA4, PDIA6, PDILT, PDXDC1, PEBP1, PGAM1, PGD, PGK1, PGP, PHYKPL, PIGR, PKM, PLG, PLPP1, PLS3, PPIA, PPIB, PPP1R7, PRCP, PRDX4, PRKACB, PRKAR1A, PRKCSH, PROM1, PROM2, PRSS37, PRSS55, PSAP, PTPA, QPCT, QSOX1, RAB10, RAB14, RAB18, RAB1A, RAB1B, RAB2A, RAB8A, RABAC1, RAN, RAP1A, RARRES1, RBP4, RETREG1, RNASE10, RNASE4, RNASET2, RNF133, ROPN1, ROPN1L, RPN1, RPN2, RUVBL1, SAR1A, SCCPDH, SCPEP1, SDCBP, SEC22B, SEC62, SERPINA1, SERPINB6, SERPINE2, SERPING1, SGPL1, SH3GLB1, SHCBP1L, SIAE, SIL1, SLC16A1, SLC16A7, SLC2A3, SMPD1, SMPD2, SOD1, SOD3, SORT1, SPACA3, SPAG4, SPPL2C, SQSTM1, STC1, STOM, SYPL1, TAX1BP1, TCN2, TCP1, TEX101, TF, THBS1, TKT, TM9SF3, TM9SF4, TMCO1, TMED10, TMEM205, TMX1, TMX4, TPP1, TSPAN1, TTYH1, TUBA1A, TUBB, TUBB4B, TXNDC12, TXNDC5, UBA1, UBB, UBE2D3, UBE2K, UCHL3, UGGT1, USP5, USP7, VAPA, VCP, VDAC2, VDAC3, VPS35, VTI1B, WDR54, YWHAB, YWHAE, YWHAQ, YWHAZ, ZNF474

Column: Table_3.xlsx-Male_1_SP_Sample_2-Gene_Name
Caption: Individual lists of proteins identified in each of the seminal plasma samples analyzed in bottlenose dolphin (Tursiops truncatus)  Click here for additional data file
Genes (543): A2M, ACAT2, ACE, ACOT7, ACP5, ACR, ACSBG2, ACSL3, ACTG1, ACTL7B, ACTN4, ACTR1A, ACTRT2, ACTRT3, ADAM10, ADAM2, ADAM28, ADAM32, ADGRG2, AGA, AGPAT1, AGRN, AGT, AHCY, AK1, AKAP3, AKR1B1, ALB, ALDH1A1, ALDH9A1, ALDOC, ALPL, AMBP, ANG, ANPEP, ANXA11, ANXA2, ANXA5, AP2B1, APMAP, APOA1, APOD, ARF3, ARF4, ARHGDIA, ARL1, ARL6IP1, ARL8B, ARMC12, ASAH1, ASRGL1, ATG3, ATL1, ATL3, ATP13A4, ATP1A1, ATP2A2, ATP6V1A, ATP6V1B2, ATP6V1E2, ATP6V1H, B2M, BAG5, BAG6, BAIAP2, BCAP29, BRI3, BRI3BP, BSG, BTD, C2, C3, C4A, C4BPA, C6orf58, CA2, CACNA2D1, CALM1, CALR, CALR3, CAND1, CAND2, CANX, CAP1, CAPG, CAPN5, CAPZA3, CAPZB, CCDC126, CCPG1, CCT2, CCT3, CCT4, CCT5, CCT6A, CCT7, CCT8, CD14, CD44, CD59, CD82, CD9, CDC34, CDC42, CFAP36, CFB, CHID1, CLGN, CLIC1, CLMN, CLTC, CLU, CMPK1, CNDP2, CNTN1, COG1, COG2, COG3, COG7, COL18A1, COPA, COPB1, COPG1, COPG2, COPS4, CP, CPNE3, CPPED1, CPQ, CPT1B, CPVL, CREG1, CRELD2, CRYZ, CSNK2A1, CST11, CST3, CTNNA2, CTSB, CTSH, CTSL, CTSS, CTSZ, CUL3, CUTA, CYB5B, CYB5R3, CYCS, DAD1, DBI, DCPH1, DDB1, DDHD1, DDOST, DDT, DDX1, DEFB128, DEFB130A, DEFB136, DIABLO, DLD, DMBT1, DNAJA2, DNAJB11, DNAJC10, DNASE1L1, DNER, DNM1L, DPP7, DSC2, DSTN, DYNC1H1, DYNLL1, DYNLL2, DYNLT1, EEF1A1, EEF1G, EEF2, EHD1, EIF4A2, ELAPOR1, ENO1, ENPP3, ENTPD5, ERO1B, ERP29, ERP44, ESD, EZR, F5, FAAH, FAM3C, FCGBP, FETUB, FH, FKBP4, FOLR3, FUCA1, G6PD, GAA, GABARAP, GABARAPL2, GALNS, GALNT3, GALNTL5, GANAB, GAPDH, GDE1, GDI2, GGH, GLB1, GLG1, GLOD4, GLT8D1, GLUL, GM2A, GNA11, GNB1, GNB2, GNS, GOT1, GPD1L, GPHRA, GPI, GPM6A, GSN, GSTM3, H2AC25, H2BC4, H3-3A, H3C1, HAGH, HDHD2, HEXA, HEXB, HK1, HLA-A, HLA-B, HMOX2, HPRT1, HPX, HSD17B12, HSP90AA1, HSP90B1, HSPA1A, HSPA2, HSPA4, HSPA4L, HSPA5, HSPA8, HYOU1, IDH1, IGFBP7, IMPA1, IPO4, IPO5, IPO7, JCHAIN, KLK6, KNG1, KPNA4, KPNB1, KRT13, KRT5, KRT7, LAMA5, LAMB2, LAMP1, LANCL1, LAP3, LAPTM4A, LCMT1, LCN2, LDAH, LDHA, LDHB, LGALS1, LGALS3BP, LGALS8, LGMN, LHPP, LIPA, LMAN1, LMAN2, LPCAT2, LPCAT4, LRG1, LTBP2, LTF, LYPD4, LYZ, MAN2C1, MANBA, MANF, MAP1LC3A, MAP1LC3B, MAPRE3, MDH1, MDH2, MELTF, MFGE8, MLEC, MME, MMP7, MPI, MRC2, MST1, MSTN, MUC15, MUC19, MYADM, NAGLU, NAP1L4, NAPG, NBR1, NIT1, NIT2, NLRC3, NME2, NPC2, NPEPPS, NRAS, NRM, NT5DC1, NT5E, NUDC, ODF2, OTUB2, OXCT1, P4HB, PAM, PARK7, PCBP2, PCMT1, PDCD6, PDCD6IP, PDIA3, PDIA4, PDIA6, PDILT, PDXDC1, PEBP1, PEBP4, PFKM, PGAM1, PGD, PGK1, PGM1, PGP, PHYKPL, PIGR, PIGS, PKM, PLIN3, PLPP1, PLS3, PNPLA6, POFUT2, PPIA, PPIB, PPP1R7, PRCP, PRDX2, PRDX4, PRDX6, PREB, PRKACB, PRKAR1A, PRKAR2A, PRKCSH, PROM2, PROS1, PRPS1, PRSS37, PRSS55, PSAP, PSMA1, PSMA2, PSMA6, PSMA8, PSMB2, PSMB3, PSMB4, PSMB5, PSME3, PTGR2, PTPA, PTPRF, PUDP, QPCT, QSOX1, QSOX2, RAB10, RAB14, RAB18, RAB1A, RAB1B, RAB2A, RAB3GAP1, RAB4B, RAB5A, RAB6B, RAB7A, RAB8B, RABGAP1, RAC1, RAE1, RAN, RANBP1, RAP1B, RARRES1, RB1CC1, RBP4, RCN2, RDX, RETREG1, RETREG2, RHCG, RHOA, RNASE10, RNASE4, RNASET2, RNF133, ROPN1, ROPN1L, RPN1, RPN2, RSPH6A, RUVBL1, SAR1A, SCAMP2, SCCPDH, SCFD1, SCPEP1, SDCBP, SEC22B, SEC62, SERINC5, SERPINA1, SERPINB6, SERPING1, SGPL1, SH3GLB1, SHCBP1L, SIAE, SIL1, SLC16A1, SLC16A7, SLC2A3, SLC3A2, SMPD2, SOD1, SOD3, SORT1, SPA17, SPACA3, SPAG4, SPAG6, SPATA18, SPATA20, SPCS2, SPPL2C, SQSTM1, SRPRB, ST13, STC1, STIP1, STOM, STT3A, STT3B, STX8, SYPL1, TALDO1, TAX1BP1, TBC1D15, TBCEL, TBL2, TCN2, TCP1, TEX101, TF, TKT, TM9SF2, TM9SF3, TM9SF4, TMCO1, TMED10, TMED9, TMEM120A, TMEM167A, TMEM205, TMF1, TMX1, TMX4, TOMM70, TPD52, TPP1, TPPP2, TSN, TSNAX, TSPAN1, TTYH1, TUBA1A, TUBA8, TUBB, TUBB4B, TXNDC12, TXNDC5, TXNRD1, UBA1, UBB, UBE2D3, UBE2K, UBE2N, UBE2V1, UBR4, UGGT1, USO1, USP5, USP7, VAMP3, VAPA, VASN, VCP, VDAC1, VDAC2, VDAC3, VNN1, VPS35, VSIG1, VTI1B, WARS1, WBP2NL, WDR1, WDR54, XPNPEP1, XPO1, YBX2, YWHAE, YWHAQ, YWHAZ, ZDHHC13, ZNF474

Column: Table_3.xlsx-Male_2_SP_Sample_1-Gene_Name
Caption: Individual lists of proteins identified in each of the seminal plasma samples analyzed in bottlenose dolphin (Tursiops truncatus)  Click here for additional data file
Genes (505): A2M, ABHD2, ACAT2, ACBD5, ACE, ACOT7, ACP5, ACR, ACRBP, ACSBG2, ACSL3, ACTC1, ACTG1, ACTL7A, ACTL7B, ACTN4, ACTRT2, ADAM10, ADAM2, ADAM28, ADAM32, ADGRG2, AGA, AGPAT1, AGRN, AGT, AHCY, AK1, AKAP3, AKR1B1, ALB, ALDH1A1, ALDH9A1, ALDOC, ALG12, AMACR, ANPEP, ANXA11, ANXA2, ANXA5, AP2B1, APOA1, APOD, APRT, ARF3, ARF4, ARHGDIA, ARL1, ARL8B, ASAH1, ASRGL1, ATL3, ATP13A4, ATP1A1, ATP2A2, ATP6V1A, ATP6V1B2, BCAP29, BLMH, BPIFA3, BRI3, BRI3BP, BSG, BTD, C2, C3, C4A, C4BPA, C6orf58, CA2, CALM1, CALR, CAND1, CANT1, CANX, CAP1, CAPG, CAPN5, CAPZA3, CCDC126, CCPG1, CCT2, CCT3, CCT4, CCT5, CCT6A, CCT7, CCT8, CD14, CD44, CD82, CD9, CDC34, CDC42, CFAP36, CFB, CFL2, CHID1, CHL1, CLGN, CLIC4, CLN5, CLPTM1, CLTC, CLU, CMPK1, CNDP2, CNTN1, COG1, COG2, COG3, COG4, COG5, COPA, COPG1, COPG2, CP, CPNE3, CPPED1, CPT1B, CREG1, CRELD2, CRYZ, CSNK2A1, CSNK2B, CST11, CST3, CTSB, CTSH, CTSL, CTSS, CTSZ, CUL3, CUTC, CYB5R3, CYCS, CYP51A1, DBI, DCPH1, DDB1, DDOST, DDT, DEFB128, DEFB130A, DEFB136, DIABLO, DMBT1, DNAJA2, DNAJA4, DNAJB11, DNAJC10, DNASE1L1, DNM1L, DNPEP, DPP7, DSTN, DYNLL1, DYNLL2, EEF1A1, EEF1G, EEF2, EGF, EHD1, EIF4A1, ELAPOR1, ENO1, ENTPD5, ERO1B, ERP29, ERP44, ESD, EZR, FAAH, FAF2, FAM114A2, FAM3C, FBP1, FBXO36, FCGBP, FETUB, FKBP4, FOLR3, FUCA1, G6PD, GAA, GALNS, GALNTL5, GANAB, GAPDH, GC, GDE1, GDI1, GDI2, GGH, GLB1, GLB1L, GLG1, GLIPR1L2, GLOD4, GLT8D1, GLUL, GNA14, GNB1, GNS, GOT1, GOT1L1, GP2, GPD1L, GPI, GPM6A, GPR50, GSN, GSTM3, GSTO1, H2BC1, H3C1, HAGH, HDDC2, HDHD2, HEXA, HEXB, HK1, HMOX2, HPX, HSD17B12, HSD17B4, HSDL2, HSP90AA1, HSP90B1, HSPA1A, HSPA1L, HSPA2, HSPA4, HSPA4L, HSPA5, HSPA8, HTRA1, HYAL2, HYOU1, IDH1, IGFBP7, IMPA1, IPO4, IPO5, IPO7, IQGAP2, IZUMO1, JCHAIN, KIAA2013, KLK6, KNG1, KPNB1, KRT13, KRT5, LAMP1, LAMP2, LAPTM4A, LCMT1, LCN2, LDHA, LDHB, LGALS3BP, LGMN, LHPP, LIPA, LMAN2, LPCAT4, LRG1, LTBP2, LTF, LYPD4, LYZ, MANBA, MANF, MAP1LC3A, MAP1LC3B, MDH1, MDH2, MELTF, MFGE8, MME, MORC1, MPI, MSN, MUC15, MUC19, MYADM, MYO1B, NANS, NAP1L4, NAPB, NBR1, NIT1, NME1, NME2, NME8, NPC2, NPEPPS, NT5DC1, NT5E, NUDC, NUDCD3, NUTF2, OLFM4, P4HB, PAFAH1B1, PAFAH1B2, PAM, PARK7, PCBP3, PCMT1, PDCD6, PDCD6IP, PDIA3, PDIA4, PDIA6, PDILT, PDXDC1, PEBP1, PEBP4, PFKL, PFN3, PGAM1, PGD, PGK1, PGP, PIGR, PIWIL1, PKM, PLIN3, PLPP1, PLS3, POFUT2, PPIA, PPIB, PPP1CC, PPP1R7, PRDX2, PRDX4, PRDX6, PREB, PRKACB, PRKAR1A, PRKAR2A, PRKCSH, PROM2, PROS1, PRSS37, PRSS54, PRSS55, PSAP, PSMA1, PSMA2, PSMA6, PSMA8, PSMB1, PSMB2, PSMB4, PSMB6, PSMB7, PSMD5, PSME3, PTPA, PTRH2, QPCT, QSOX1, RAB10, RAB11A, RAB14, RAB18, RAB1A, RAB1B, RAB2A, RAB5C, RAB7A, RAB8A, RABAC1, RABGAP1, RAE1, RALB, RAN, RANBP1, RAP1B, RARRES1, RB1CC1, RBP4, RCN2, RETREG1, RETREG2, RHCG, RNASE10, RNASE4, RNASET2, RNF128, RNF133, ROPN1, ROPN1L, RPN1, RPN2, RSPH6A, RUVBL1, SAR1A, SCCPDH, SDCBP, SEC11A, SEC23IP, SEC62, SERINC5, SERPINA1, SERPINB6, SERPINC1, SERPINE2, SERPING1, SGPL1, SH3GLB1, SHCBP1L, SIAE, SIL1, SLC16A1, SLC16A7, SLC2A3, SLC3A2, SLC44A4, SMPD1, SMPD2, SOD1, SOD3, SORT1, SPA17, SPACA3, SPAG4, SPAG6, SPATA18, SPATA20, SPCS2, SPPL2C, SQSTM1, SRPRB, ST13, STC1, STOM, STT3B, SUGT1, SUMO2, SYPL1, TALDO1, TAX1BP1, TBC1D15, TCN2, TCP1, TEX101, TEX38, TF, TKT, TM9SF3, TM9SF4, TMCO1, TMED10, TMED4, TMEM115, TMEM205, TMF1, TMX1, TMX4, TNIP1, TPPP2, TSPAN1, TTYH3, TUBA1B, TUBB, TUBB4B, TXNDC12, TXNDC5, TXNRD1, UBA1, UBB, UBE2D3, UBE2K, UBE2N, UBE2V1, UCHL3, UGGT1, UGP2, USP5, USP7, VAPA, VAT1, VCP, VDAC1, VDAC2, VDAC3, VNN1, VPS35, VSIG1, VTI1B, WARS1, WDR54, XPNPEP1, XPO1, YWHAB, YWHAE, YWHAQ, YWHAZ, ZPBP, ZPBP2

Column: Table_3.xlsx-Male_2_SP_Sample_2-Gene_Name
Caption: Individual lists of proteins identified in each of the seminal plasma samples analyzed in bottlenose dolphin (Tursiops truncatus)  Click here for additional data file
Genes (554): A2M, A4GALT, AARS1, ABCB1, ACAT2, ACBD5, ACE, ACP5, ACR, ACSBG2, ACSL3, ACTC1, ACTG1, ACTL7A, ACTN4, ACTR1A, ACTRT2, ACTRT3, ADAM10, ADAM2, ADAM28, ADAM32, AGPAT1, AGRN, AGT, AHCY, AK1, AK2, AKAP3, AKR1B1, ALB, ALDH1A1, ALDH9A1, ALDOC, ALG12, ALPL, ANPEP, ANXA11, ANXA13, ANXA2, ANXA3, ANXA4, ANXA5, AP2B1, APMAP, APOA1, APOD, APRT, ARF3, ARF4, ARL1, ARL6IP1, ARL8B, ASAH1, ASRGL1, ATL1, ATL3, ATP13A4, ATP1A1, ATP2A2, ATP6V1A, ATP6V1B2, AUP1, B3GALT4, BAG5, BAG6, BCAP29, BPNT2, BRI3BP, BSG, BTD, C2, C3, C4BPA, C6orf58, CA2, CACNA2D1, CALM1, CALR, CALR3, CAND1, CAND2, CANX, CAP1, CAPG, CAPN5, CAPZA3, CAPZB, CCDC126, CCPG1, CCT2, CCT3, CCT4, CCT5, CCT6A, CCT7, CCT8, CD14, CD44, CD59, CD9, CDC34, CDC42, CDH1, CFAP36, CFB, CHID1, CHMP7, CLGN, CLIC4, CLMN, CLTC, CLU, CMPK1, CNDP2, COG1, COG2, COG3, COG4, COG5, COG7, COG8, COL18A1, COPA, COPG1, COPG2, COPS4, CORO1C, COTL1, CP, CPNE1, CPNE3, CPPED1, CPQ, CPT1B, CPVL, CREG1, CRELD2, CRYZ, CSNK2A1, CST11, CST3, CTSB, CTSH, CTSL, CTSS, CTSZ, CUL3, CYB5R3, CYCS, CYP51A1, DBI, DCPH1, DDAH1, DDB1, DDHD1, DDOST, DDT, DEFB128, DEFB130A, DIABLO, DMBT1, DNAJA2, DNAJB11, DNAJC10, DNAJC3, DNASE1L1, DNER, DPP7, DSTN, DYNC1H1, DYNLL1, EEF1A1, EEF1G, EEF2, EHD1, EIF4A1, ELAPOR1, ENO1, ENTPD5, EPDR1, ERO1B, ERP29, ERP44, ESD, ETF1, EZR, F5, FAAH, FAF2, FAH, FAM114A2, FAM3C, FCGBP, FETUB, FH, FKBP4, FOLR3, FUCA1, G6PD, GAA, GABARAP, GABARAPL2, GALNS, GANAB, GAPDH, GC, GDE1, GDI2, GGH, GLB1, GLB1L, GLG1, GLOD4, GLRX3, GLT8D1, GLUL, GM2A, GMPS, GNA14, GNAL, GNAQ, GNAS, GNB1, GNS, GOSR1, GOT1, GPD1L, GPHRA, GPI, GPM6A, GSN, GSTM3, GSTO1, GSTP1, HACL2, HAGH, HBB, HDHD2, HEXA, HEXB, HK1, HMOX2, HPRT1, HPX, HSD17B12, HSD17B4, HSDL2, HSP90AA1, HSP90AB1, HSP90B1, HSPA1A, HSPA1L, HSPA2, HSPA4, HSPA4L, HSPA5, HSPA8, HYOU1, ICMT, IDH1, IGFBP7, IMPA1, IPO4, IPO5, IPO7, ITGB1, ITM2B, JCHAIN, KLHL10, KLK6, KNG1, KPNB1, KRT13, LAMP1, LAMP2, LAPTM4A, LCMT1, LCN2, LDAH, LDHA, LDHB, LGALS3BP, LGALS8, LGMN, LHPP, LIPA, LIPI, LMAN1, LMF1, LPCAT2, LPCAT4, LRG1, LTBP2, LTF, LYPD4, LYZ, MAN2C1, MANBA, MANF, MAP1LC3A, MAP1LC3B, MAPRE3, MDH1, MDH2, MELTF, MFGE8, MLEC, MME, MMP7, MPI, MST1, MTTP, MUC15, MUC19, MYADM, MYO1B, NAP1L4, NBR1, NIT1, NLRC3, NME2, NPC2, NPEPPS, NRAS, NRDC, NRM, NT5DC1, NT5E, NUCB1, NUDC, NXT2, OSCP1, OSTC, OXCT1, P4HB, PA2G4, PABPC1, PAM, PARK7, PCBP3, PCMT1, PDCD6, PDCD6IP, PDIA3, PDIA4, PDIA6, PDILT, PDXDC1, PDXK, PEBP1, PEBP4, PFKM, PFN3, PGAM1, PGD, PGK1, PGP, PHYKPL, PIGR, PIWIL1, PKM, PLG, PLIN3, PLOD3, PLPP1, PLS1, PLS3, PM20D1, PNPLA6, POFUT2, POFUT4, PPIA, PPIB, PPP1R7, PRCP, PRDX2, PRDX4, PRDX6, PREB, PRKACB, PRKAR1A, PRKAR2A, PRKCSH, PROM2, PROS1, PRSS37, PRSS54, PRSS55, PSAP, PSMA2, PSMA3, PSMA6, PSMA8, PSMB1, PSMB5, PSMD5, PSME3, PTPA, PTRH2, PUDP, QPCT, QSOX1, RAB10, RAB14, RAB18, RAB1A, RAB1B, RAB2A, RAB3GAP1, RAB4B, RAB7A, RAB8A, RABAC1, RABGAP1, RAD23A, RAE1, RAN, RANBP1, RAP1B, RARRES1, RB1CC1, RBP4, RCN2, RDH11, RDX, RETREG1, RETREG2, RHCG, RNASE10, RNASE4, RNASET2, RNF133, ROPN1, ROPN1L, RPN1, RPN2, SAR1A, SCAMP2, SCCPDH, SDCBP, SDF4, SEC22B, SEC23IP, SEC61A2, SEC61B, SERINC5, SERPINA1, SERPINB6, SERPING1, SGPL1, SH3GLB1, SHCBP1L, SIAE, SIL1, SLC16A1, SLC16A7, SLC2A3, SLC3A2, SLC44A2, SMPD2, SOD1, SOD3, SORT1, SPA17, SPACA3, SPAG4, SPATA18, SPATA19, SPATA20, SPCS2, SPPL2C, SPR, SQSTM1, SRD5A3, SRPRB, SRR, ST13, STOM, STT3A, STT3B, STX8, SYPL1, TALDO1, TAX1BP1, TBC1D15, TBCEL, TCN2, TCP1, TCP11, TEX101, TEX38, TF, TKT, TLN1, TM9SF3, TM9SF4, TMED10, TMEM115, TMEM120A, TMEM205, TMF1, TMX1, TMX4, TPP2, TPPP2, TPRG1L, TSN, TSNAX, TUBA1A, TUBA1B, TUBB, TUBB4B, TUSC3, TXNDC12, TXNDC2, TXNDC5, TXNRD1, UAP1, UBA1, UBB, UBE2D3, UBE2N, UBE2V1, UBR4, UCHL3, UGGT1, UGGT2, UGP2, UROD, USP5, USP7, VAPA, VASN, VAT1, VCP, VDAC2, VDAC3, VNN1, VPS13A, VPS28, VSIG1, VTI1B, WARS1, WDR1, WDR54, XPNPEP1, YWHAB, YWHAE, YWHAQ, YWHAZ, ZFYVE1, ZNF474, ZPBP

Column: Table_7.xlsx-Sperm_STRING_annotations-Protein
Caption: Proteins identified in the sperm (common to all of the analyzed samples) of bottlenose dolphin (Tursiops truncatus)  Click here for additional data file
Genes (413): ABCB1, ACAD9, ACADS, ACADSB, ACE, ACO2, ACR, ACRBP, ACSBG2, ACSF2, ACTB, ACTL10, ACTL7A, ACTL7B, ACTL9, ACTRT2, ACTRT3, ADAM10, ADAM29, ADAM32, AIFM1, AK1, AK8, AKAP3, AKAP4, AKR1B1, ALB, ALDH2, ALDH4A1, ALDH6A1, ALDOA, ALDOC, ALMS1, ANXA5, ARF4, ARMC12, ARRDC5, ARSA, ATL3, ATP5F1A, ATP5F1B, ATP5F1C, ATP5ME, ATP5MF, ATP5MG, ATP5MK, ATP5PB, ATP5PD, ATP5PO, ATP6V1A, BAG5, BANF1, BCKDHA, BCKDHB, BCS1L, BPIFA3, BRI3BP, BSG, C6orf58, CABYR, CALM1, CAMK4, CAPZA3, CAPZB, CCDC127, CCDC188, CCDC40, CCDC90B, CCIN, CCT2, CCT3, CCT4, CCT5, CCT6A, CCT7, CCT8, CD46, CDKL3, CFAP161, CFAP20, CFAP43, CFAP52, CFAP58, CFAP61, CHDH, CIMAP1A, CLTC, COX4I1, COX5A, COX5B, COX6A1, COX6B1, COX6C, COX7A2, COX7A2L, COXFA4, CPPED1, CPT1B, CPVL, CS, CSNK2A1, CSNK2B, CST11, CUL5, CYB5B, CYC1, CYLC2, DBT, DDB1, DEFB130A, DLAT, DLD, DLST, DMBT1, DNAH1, DNAH10, DNAH12, DNAH17, DNAH2, DNAH3, DNAH6, DNAH7, DNAH8, DNAI2, DNAJA2, DNAJA4, DNAJB13, DNAJB8, DNAJC11, DNAL1, DNALI1, DPY19L2, DRC5, DSTN, DYNLL1, DYNLL2, DYNLRB2, DYNLT1, EEF1A1, EEF1G, EEF2, EFCAB6, EFHB, EFHC1, ENO1, ETFA, ETFDH, F5, FAAH, FAHD2A, FAM209B, FH, FNDC8, FSCN3, FSIP2, FTH1, FTMT, GAPDH, GARIN2, GARIN3, GCAT, GDE1, GFER, GK, GLIPR1L2, GLUL, GNA11, GNB1, GOT1, GOT2, GPD1L, GPD2, GPX4, GSTM3, GSTO2, H1-7, H2AZ2, H2BC1, H3-3A, H3C1, HADH, HADHA, HADHB, HBB, HIBCH, HK1, HMGB4, HOGA1, HSD17B10, HSDL1, HSP90AA1, HSP90B1, HSPA1L, HSPA2, HSPA4L, HSPA5, HSPA9, HSPD1, HTRA2, HYDIN, HYOU1, IARS2, IDH2, IDH3A, IDH3B, IL4I1, IMMT, IPO4, IPO5, IQCN, IZUMO1, IZUMO4, KPNB1, KRT1, KRT10, KRT2, KRT5, KRT6A, KRT9, LAMP1, LDHA, LDHAL6B, LDHB, LRRC23, LRRC34, LRRIQ4, LTF, LYPD4, LYPLAL1, LYZ, MAN2C1, MDH1, MDH2, MFGE8, MGST3, MLF1, MPC1, MPC2, MT-ATP6, MT-CO2, MT-ND5, MTCH2, MTX2, MYADM, NDUFA10, NDUFA11, NDUFA12, NDUFA5, NDUFA8, NDUFA9, NDUFB10, NDUFB3, NDUFB4, NDUFB5, NDUFB6, NDUFB9, NDUFS1, NDUFS2, NDUFS3, NDUFS5, NDUFS8, NDUFV1, NFS1, NIPSNAP2, NME5, NME7, NPC2, NUP155, NUP188, NUP205, NUP210L, OAT, OAZ3, ODAD2, ODAD3, ODF1, ODF2, OGDH, OPLAH, OXCT1, PACRG, PDHA1, PDHB, PDIA3, PDK3, PGAM1, PGP, PHB1, PHB2, PHOSPHO1, PIGR, PITRM1, PKD2L2, PKM, PLPP1, PNPLA6, PPIA, PPP1CC, PRDX5, PREB, PRKACB, PRKAR1A, PRKAR2A, PRSS37, PSMA6, PSMB5, PSME3, PTPA, QSOX1, RAB10, RAB2A, RAB8A, RAN, RNASE10, ROPN1, ROPN1L, RPN1, RSPH14, RSPH3, RSPH6A, RSPH9, RUVBL1, SAMM50, SAR1A, SAXO1, SCCPDH, SDHA, SDHB, SDHC, SEPTIN10, SEPTIN12, SEPTIN4, SGPL1, SLC16A1, SLC16A7, SLC25A11, SLC25A12, SLC25A13, SLC25A20, SLC25A22, SLC25A3, SLC25A31, SLC25A35, SLC25A4, SLC25A40, SLC25A6, SLC2A3, SOD1, SOD2, SPA17, SPACA1, SPACDR, SPAG4, SPAG6, SPAM1, SPATA18, SPATA19, SPATA20, SPATA24, SPATA31F1, SPATC1, SPMAP1, SPMIP6, SPMIP8, SQOR, SSBP1, SUCLA2, SUCLG1, SUN5, SYPL1, TBC1D21, TCP1, TEKT1, TEKT2, TEKT3, TEKT4, TEKT5, TEKTL1, TFAM, TKT, TMCO1, TMEM14C, TMEM205, TMPO, TMX1, TMX4, TRIM42, TSPO, TSSK4, TUBA1A, TUBA8, TUBB, TUBB4B, TXNDC8, TXNRD1, UBA1, UBB, UBE2D3, UQCR10, UQCRB, UQCRC2, UQCRFS1, UQCRQ, USP7, VCP, VDAC1, VDAC2, VDAC3, VRK3, YWHAZ, ZAN, ZPBP, ZPBP2

Column: Table_7.xlsx-Sperm_STRING_annotations-Preferred_Name
Caption: Proteins identified in the sperm (common to all of the analyzed samples) of bottlenose dolphin (Tursiops truncatus)  Click here for additional data file
Genes (413): ABCB1, ACAD9, ACADS, ACADSB, ACE, ACO2, ACR, ACRBP, ACSBG2, ACSF2, ACTB, ACTL10, ACTL7A, ACTL7B, ACTL9, ACTRT2, ACTRT3, ADAM10, ADAM29, ADAM32, AIFM1, AK1, AK8, AKAP3, AKAP4, AKR1B1, ALB, ALDH2, ALDH4A1, ALDH6A1, ALDOA, ALDOC, ALMS1, ANXA5, ARF4, ARMC12, ARRDC5, ARSA, ATL3, ATP5F1A, ATP5F1B, ATP5F1C, ATP5ME, ATP5MF, ATP5MG, ATP5MK, ATP5PB, ATP5PD, ATP5PO, ATP6V1A, BAG5, BANF1, BCKDHA, BCKDHB, BCS1L, BPIFA3, BRI3BP, BSG, C6orf58, CABYR, CALM1, CAMK4, CAPZA3, CAPZB, CCDC127, CCDC40, CCDC90B, CCIN, CCT2, CCT3, CCT4, CCT5, CCT6A, CCT7, CCT8, CD46, CDKL3, CFAP161, CFAP20, CFAP43, CFAP52, CFAP58, CFAP61, CHDH, CIMAP1A, CLTC, COX4I1, COX5A, COX5B, COX6A1, COX6B1, COX6C, COX7A2, COX7A2L, COXFA4, CPPED1, CPT1B, CPVL, CS, CSNK2A1, CSNK2B, CST11, CUL5, CYB5B, CYC1, CYLC2, DBT, DDB1, DEFB130A, DLAT, DLD, DLST, DMBT1, DNAH1, DNAH10, DNAH12, DNAH17, DNAH2, DNAH3, DNAH6, DNAH7, DNAH8, DNAI2, DNAJA2, DNAJA4, DNAJB13, DNAJB8, DNAJC11, DNAL1, DNALI1, DPY19L2, DRC5, DSTN, DYNLL1, DYNLL2, DYNLRB2, DYNLT1, EEF1A1, EEF1G, EEF2, EFCAB6, EFHB, EFHC1, ENO1, ETFA, ETFDH, F5, FAAH, FAHD2A, FAM209B, FH, FNDC8, FSCN3, FSIP2, FTH1, FTMT, GAPDH, GARIN2, GARIN3, GCAT, GDE1, GFER, GK, GLIPR1L2, GLUL, GNA11, GNB1, GOT1, GOT2, GPD1L, GPD2, GPX4, GSTM3, GSTO2, H1-7, H2AZ2, H2BC1, H3-3A, H3C1, HADH, HADHA, HADHB, HBB, HIBCH, HK1, HMGB4, HOGA1, HSD17B10, HSDL1, HSP90AA1, HSP90B1, HSPA1L, HSPA2, HSPA4L, HSPA5, HSPA9, HSPD1, HTRA2, HYDIN, HYOU1, IARS2, IDH2, IDH3A, IDH3B, IL4I1, IMMT, IPO4, IPO5, IQCN, IZUMO1, IZUMO4, KPNB1, KRT1, KRT10, KRT2, KRT5, KRT6A, KRT9, LAMP1, LDHA, LDHAL6B, LDHB, LRRC23, LRRC34, LRRIQ4, LTF, LYPD4, LYPLAL1, LYZ, MAN2C1, MDH1, MDH2, MFGE8, MGST3, MLF1, MPC1, MPC2, MT-ATP6, MT-CO2, MT-ND1, MTCH2, MTX2, MYADM, NDUFA10, NDUFA11, NDUFA12, NDUFA5, NDUFA8, NDUFA9, NDUFB10, NDUFB3, NDUFB4, NDUFB5, NDUFB6, NDUFB9, NDUFS1, NDUFS2, NDUFS3, NDUFS5, NDUFS8, NDUFV1, NFS1, NIPSNAP2, NME5, NME7, NPC2, NUP155, NUP188, NUP205, NUP210L, OAT, OAZ3, ODAD2, ODAD3, ODF1, ODF2, OGDH, OPLAH, OXCT1, PACRG, PDHA1, PDHB, PDIA3, PDK3, PGAM1, PGP, PHB1, PHB2, PHOSPHO1, PIGR, PITRM1, PKD2L2, PKM, PLPP1, PNPLA6, PPIA, PPP1CB, PPP1CC, PRDX5, PREB, PRKACB, PRKAR1A, PRKAR2A, PRSS37, PSMA6, PSMB5, PSME3, PTPRA, QSOX1, RAB10, RAB2A, RAB8A, RAN, RNASE10, ROPN1, ROPN1L, RPN1, RSPH14, RSPH3, RSPH6A, RSPH9, RUVBL1, SAMM50, SAR1A, SAXO1, SCCPDH, SDHA, SDHB, SDHC, SEPTIN10, SEPTIN12, SEPTIN4, SGPL1, SLC16A1, SLC16A7, SLC25A11, SLC25A12, SLC25A13, SLC25A20, SLC25A22, SLC25A3, SLC25A31, SLC25A35, SLC25A4, SLC25A40, SLC25A6, SLC2A3, SOD1, SOD2, SPA17, SPACA1, SPACDR, SPAG4, SPAG6, SPAM1, SPATA18, SPATA19, SPATA20, SPATA24, SPATA31F1, SPATC1, SPMAP1, SPMIP6, SPMIP8, SQOR, SSBP1, SUCLA2, SUCLG1, SUN5, SYPL1, TBC1D21, TCP1, TEKT1, TEKT2, TEKT3, TEKT4, TEKT5, TEKTL1, TFAM, TKT, TMCO1, TMEM14C, TMEM205, TMPO, TMX1, TMX4, TRIM42, TSPO, TSSK4, TUBA1A, TUBA8, TUBB, TUBB4B, TXNDC8, TXNRD1, UBA1, UBB, UBE2D3, UQCR10, UQCRB, UQCRC2, UQCRFS1, UQCRQ, USP7, VCP, VDAC1, VDAC2, VDAC3, VRK3, YWHAZ, ZAN, ZPBP, ZPBP2
